Gene lists read by software from the paper's tables and supplementary files (Rummagene). Names were converted to human gene symbols, whatever the organism studied; row order is not kept.

Genes (7): RUNX2, COL1A1, SPP1, POSTN, OGN, TNFRSF11B, BGLAP
Column: Table1.DOCX-0-
Caption: Click here for additional data file

Genes (5): LEP, LPL, COMP, SOX9, COL2A1
Column: Table1.DOCX-1-Unnamed_0
Caption: Click here for additional data file

Genes (9): COL1A2, COL7A1, COL1A1, COL12A1, COL2A1, COL10A1, TIMP4, COL8A1, COL11A1
Column: Table1.DOCX-2-Unnamed_0
Caption: Click here for additional data file

Genes (19): LEP, OGN, COL7A1, TIMP4, COL10A1, IL6, COL1A1, POSTN, COL8A1, COL2A1, LPL, ALPL, COL11A1, SOX9, COL1A2, COMP, RUNX2, COL12A1, IL27
Column: fcell-10-953516.nxml--Gene_symbol
Caption: DNA Master SYBR Green I (Roche, Basel, Switzerland) were used. The amplification of cDNAs (**Table 1**)  Genes analyzed by qPCRALPLIBSP (BSP2)COMPCOL1A1COL1A2COL2A1COL7A1COL8A1COL10A1COL11A1COL12A1IL-23IL-27IL-6IL-8LEPLPLBGLAP (OCN)OGNSPARC (OSN)SPP1 (OPN)TNFRSF11B (OPG)SP7 (OSX)POSTNPPARγTNFSF11 (RANKL)RUNX2SOX9TIMP-4

Paper: PMC9660266
